Paper: PMC11893130 (part 1 of 2)
Gene lists read by software from the paper's tables and supplementary files (Rummagene). Names were converted to human gene symbols, whatever the organism studied; row order is not kept.

Column: pone.0319049.s001.xlsx-Sheet1-S1_Table_Lists_of_LMRGs_DEGs_and_DELMRGs
Genes (1400): PTPN13, LCAT, IP6K1, ORMDL1, NPC1, FH, ACADS, PRKAG3, GAB1, PLD1, ETFB, MED1, CBR1, CLN8, LYPLA1, PLPP3, SLC25A1, SOCS5, PLA2G10, PEX19, GAD2, HAO2, ABCA2, MED16, ADCY9, ASAH2, TM7SF2, GNB3, HSD11B2, WIPI2, ABHD12, GAPDHS, PEX11B, PLIN2, SMG1, CES1, HMGCR, PITPNM2, SLC44A1, ACSL1, HILPDA, SLCO1B3, RDH16, HEXB, AGMO, ADCY6, PTGS1, ABCA1, OLAH, SOAT1, MBTPS1, MED20, PTGIS, ERLIN1, PIGV, PEX6, ABCG8, PIGU, VAC14, SPTLC3, LTA4H, MECR, FABP6, PLA2G5, SULT1E1, SLA2, UGT2B28, BAAT, PPP1CB, AGK, GLYCTK, PTGES2, OXCT2, FGR, BCKDHA, POR, KIT, LDLRAP1, CYP2C8, APOA2, HMGB2, SPHK2, MED23, SORBS1, CYP51A1, PDE3B, CYP3A7, PPARA, PLEKHA4, ALDH3B1, GLIPR1, SDHA, PTGES, NCAPH2, NPY, PLBD2, UGT2B11, PLA2G2D, ACBD5, PECR, SMPD4, ECHDC1, ALDH7A1, MYO1G, ABHD4, LGALS1, ADRB1, TIPE3, SNAP23, CD19, PEX1, PLSCR3, UBE2G2, PAFAH1B2, UBE2V1, PPM1L, COMT, GALC, PROCA1, MAPKAPK2, CCND3, GABARAPL1, FABP5, CDK8, CYP2D6, GPX7, PLPPR4, PIGZ, INPP5E, PEX7, OXSM, B4GALT6, PIK3C3, GRHPR, PLA2G6, SEC24D, HSD17B14, SLC44A3, ABCB4, UGT2A2, MED26, CREBBP, PNPLA2, ATG14, LIPE, TBL1X, ADTRP, UBC, CA2, CYP7B1, PI4KA, GOT2, NPY1R, GGT5, CYP2C9, HPGD, PIGL, ACSF2, CREB3, ITPR3, PLSCR1, PLTP, APOA5, AWAT1, PLA2G1B, UCP1, NKX2-1, NUDT19, THRA, VAPA, CYP4F22, HADHB, CCKBR, NFKBIB, SACM1L, WASHC1, ARSD, ELOVL5, PIK3R1, PI4K2B, AGPAT2, GPAM, SOCS4, AGAP2, ACADL, FGFR3, INPP4B, GNAI2, PLPPR3, ACOT2, HYCC2, PTDSS2, BPNT2, GNAI3, CPNE7, CYP4F3, GPAA1, G6PC3, PGP, ECI1, UGT1A4, PEX26, MED30, MBOAT1, CPT1A, PLA2G3, UGT2B4, ETFBKMT, PLCG2, HDHD5, FABP2, ADIPOR1, TMEM150A, MBOAT2, PLA2G2A, PLA2G2F, LPCAT2, TSHR, IKBKB, VAV2, CAV1, FLT1, SOCS6, AACS, PRKCQ, LEPR, PIGB, CYP2B6, PTGR2, LIPG, AKR1B1, SLC2A1, PLA2G2E, ANGPTL8, INMT, AMACR, CLOCK, AUH, PIGG, GBA1, MORC2, GC, ENO3, LRTOMT, ARSH, PLCB3, ARV1, SCARB1, TIAM2, PLAAT2, TGFB3, MTMR6, PEX13, PLPP4, AJUBA, HYCC1, MAOA, ABCD1, LPGAT1, MED4, SPHK1, STARD6, PTK2, PHGDH, CISH, PNLIPRP1, NOD2, ARSF, DGKA, SIN3A, CPOX, CYP2W1, GNA11, ZP3, PMVK, HACD3, VDAC3, INS, AGXT2, ACADSB, DPAGT1, LBR, CPT2, PIK3CB, S100A10, BMPR1B, DDHD1, NEU1, MSMO1, AGPAT1, FIG4, CREB3L1, PGAP2, LCLAT1, JAK2, ITPR2, MED14, FDX2, MED25, HSD17B10, AKT1, FABP3, TGS1, OSBPL8, PNPLA5, SHC2, CDK4, SLC27A1, GRB2, SEC14L2, ACOT8, PLCH2, PRKAA1, OSBP, ACP6, ADIRF, CYP27B1, PON3, PIGN, AIG1, PRKAA2, SERINC1, PHB2, GAMT, PRKAR1A, PITPNM3, WNT10B, CREB5, TP53INP2, GSTM4, SP1, PCCB, PLA2R1, ELOVL4, THRSP, PPARD, HTD2, MAPK8, APOE, SLC27A5, ARSI, OC90, FADS1, SPTLC2, LRP2, TSPO, HSD17B11, CRLS1, STOML2, GNAQ, RXRA, CYP2C19, FDFT1, PIP5K1B, CCNC, PIGQ, PLCB2, PRKG1, INPPL1, SMS, MPV17L, INSR, SGPP1, PDGFD, ALDH1B1, GPD1, ACER3, MED11, DOLK, ACSL3, SEC24B, CYP1B1, HACL2, AQP7, DECR1, AKR1B15, ADGRF5, PIK3R2, SCD, ABCD2, ALAS2, DEGS2, PCCA, SOCS3, NAPEPLD, APOC1, NSDHL, SLC22A5, H2AZ1, CREB3L4, ACOXL, SERPINA12, MED18, CREB3L2, PCK2, KDSR, PIGA, ACOX1, UGT2A3, IP6K2, HSD17B1, DGKZ, NCEH1, CYP3A4, CHKB, HMGCL, OSBPL7, TBCE, PSAPL1, VDAC1, RAP1GDS1, KPNB1, ABHD12B, TPTE2, PCYT2, IDH3G, ACLY, PIGP, LIPH, ALB, CHUK, PLA2G7, LPCAT1, VDR, FASN, NAPA, DGAT2, METAP1, NPC1L1, PRKD2, ACOX2, IVD, MED29, PRKAR1B, PSPH, GDPD5, PLEK, ELOVL7, CYP4B1, RETSAT, PLA2G2C, PIK3R3, MTMR8, MCEE, CREB1, ZNF638, ADIPOQ, LDAH, ADH1B, KLF4, OSBPL5, CYP17A1, PAFAH2, SGPP2, TMEM38B, UBE2L6, ACOT9, TPTE, HTR2A, WNT1, PEX16, GM2A, PRKAR2B, CA6, DHRS11, CYP27A1, IL10, CREB3L3, PXMP2, VLDLR, ENPP2, INSIG2, DLD, PLCD1, LTC4S, PLA2G4E, CHRM5, HSD11B1, PLPP6, PNPLA7, PON2, CYP19A1, CHAT, GATA6, ATF4, ARNT, MTMR11, SHMT1, DECR2, OCRL, CAMKK2, AGPAT4, ECI2, ABCG5, GLTP, GRHL1, CBR4, EFR3B, MVK, FDXR, SLC44A2, IRS4, LDHA, ALOX15, GDE1, STARD7, B3GALNT1, SLC27A2, ELOVL1, GPCPD1, INPP5B, MED6, PDGFRB, HSD17B13, PIGY, PAFAH1B1, PITPNB, NPR1, TTC7B, CIDEC, RAB38, SRD5A3, AGTR1, HMGCS2, MED24, ENPP6, SLC44A4, ACAA2, NSF, ARSB, ABHD16A, AGT, SNX19, TECR, ALOX12, FITM2, IP6K3, HACD4, CYP39A1, GPD2, ADPRM, UROD, UGT1A8, SPTLC1, MPV17, KLF5, SRD5A2, SUMO2, DHCR7, SLC27A3, SERINC4, ACOT11, ACSL5, DPM1, ACBD6, G6PC1, PTS, PSME1, HSD11B1L, SGMS1, OLR1, AWAT2, PNLIPRP3, STS, PGAM2, GPAT4, ESRRA, HSD17B4, EGF, PRKACB, RELA, DHCR24, NEU3, ETNK2, CYP24A1, PRXL2B, AKR1C3, ACOT1, PRKAB1, PLEKHA1, TTC39B, PIKFYVE, ACHE, PRKD1, PLA2G4C, SCAP, TIPE2, SLC27A4, BCHE, BPNT1, PNPLA8, SRC, UGT1A9, CPNE3, PIGH, PLBD1, RXRG, ALDH2, PRKACG, PCYT1A, PRKCD, PGAM4, SUCLA2, PLIN4, CERS6, ECHS1, PRKAG1, ME1, ABHD6, NCOA1, ARSJ, ARSL, VNN1, DPEP1, CD36, UGT1A3, HIBCH, GAL3ST1, HCCS, SOAT2, PPT2, THEM4, LDLR, NFKB1, DGKK, PCK1, LPCAT3, PLD4, INSIG1, MED9, AGPAT5, ADORA1, PLAA, AOC3, NPPA, CROT, PNLIPRP2, HSD17B7, NPAS2, HSD3B1, SCD5, NCOA2, ACAA1, PNPLA4, TSHB, UGT2A1, CBR3, PIAS4, CYP2U1, PRKCG, SOS2, RAB14, MPPE1, NEU2, PIK3CA, DHDDS, PDHA1, UGCG, CREBRF, PIP5KL1, ETFA, MDH1, GSTZ1, ITPKB, ANGPTL3, NTHL1, MTMR2, CD1D, TNF, SRD5A1, LPIN3, CRYZ, ABHD8, ARNT2, FAF2, CRAT, PTGDS, NBN, ADH6, ADH7, ACSL6, NDUFAB1, ADH1A, PLA2G4D, CDS2, ST6GALNAC6, CSNK2B, MBTPS2, UGDH, INPP5A, ACSF3, STARD3NL, BMAL1, GPD1L, PRKACA, UROS, PLIN1, ETNPPL, WDR91, GK3, PGAP1, NUS1, ARSK, PLPP2, CA4, ADCY1, ADCY3, ADH4, IRS1, MPV17L2, CPTP, MTMR4, PDXP, MIF, PRKCE, LIPI, TNFAIP8, ITPR1, PLB1, GNPAT, CEPT1, TEK, PXMP4, SERINC5, CEBPD, INPP5K, RGL1, NFKBIE, ACER1, ALOX12B, CERS2, TYSND1, DGKB, PLAAT1, CYP4F8, LYN, PGS1, WDR81, RXRB, RAN, MED21, ABCC1, AUP1, PCSK9, SHC3, KITLG, CYP1A1, BLVRA, CIDEA, NFYB, ESRRG, PLCB4, PTPN11, SUCLG2, ADH5, ACSBG2, NFYC, NCOR2, MED10, GBA2, GDPD1, RUFY1, NEU4, CYP11A1, DPM2, PIGF, PIGW, SUMF1, ACSBG1, BNIP3, SGMS2, MTM1, CCR7, PLPPR5, MMAA, PON1, DGKH, PAFAH1B3, ARSA, MED13L, DGKE, TBXAS1, PIGT, HSD17B6, GNAS, GK2, CPNE1, CAVIN1, STK11, MVD, EBF1, NFKBIA, PRKG2, HSD17B8, PISD, NR1D1, ALAD, IDI2, SOCS1, KCNH6, PTGR1, PPARGC1B, SYNJ1, PIK3IP1, PLIN3, CCL21, PI4KB, CAPN2, CD81, APOH, PEX11A, VAMP4, TMT1B, TAMM41, ADH1C, ZNF467, IDH3B, EPHA8, STAT3, HSP90AA1, EGFR, FLT3, OSBPL2, NCOR1, ITPKA, PI4K2A, GPX5, SLC25A20, PRKCB, PLA2G12B, TMEM86B, ALAS1, MTMR1, PEX12, FAM120B, SYNJ2, VDAC2, PLCB1, HEXA, SOCS2, ACAT2, APOC3, POMC, SAMD8, KRAS, PIP4K2A, PLA2G15, RAB18, CLPS, ANXA5, LYPLA2, BCKDHB, RAB8A, PDGFRA, APOC2, TIPE1, ABHD5, CCL5, SQLE, DGKG, AOC2, PIGS, DGKD, AKR1C4, MTMR7, PLEKHA3, ACSS3, HSD17B12, G0S2, SREBF1, OSBPL9, MED15, PTPMT1, PLEKHA5, MOGAT2, ALDH3B2, AGXT, B4GALNT1, SDHD, EFR3A, AKR1C1, CYP4F2, SULT2B1, ISYNA1, ENO2, STARD4, GLYATL2, ACSS1, PIGC, ALOXE3, ECH1, SOS1, LONP2, ANKRD1, PLEKHA6, AHRR, HTR2B, PLA2G4B, SELENOI, MED12, SBF2, APEX1, PPT1, ACOT12, PDGFA, VAV3, IDI1, CDK19, VAPB, PLAAT4, DPM3, SNX13, SERINC2, THEM5, ALDH3A1, FMO5, ACSM6, ACSS2, SULT2A1, CYP4A22, UGT8, CUBN, ACADM, TRIB3, IKBKG, OXCT1, CH25H, AKR1B10, SERAC1, ARF1, ACSL4, CARM1, GPX3, SMPD1, PLD2, OSBPL10, ERP29, MTMR3, PEX3, INPP5J, NR2F2, PIGX, PIK3C2B, CYP2J2, ABCD3, SMPD3, INPP4A, PIP4P2, PRDX6, THRAP3, PHYH, HACD2, SPTSSB, PLCG1, NCOA3, ALDH1A1, GPS2, STAR, UGT1A10, RDH11, RAB4A, MED27, DGAT2L6, DLST, CYP3A5, DPEP2, INPP1, ILK, ICE2, CLN3, PRKAR2A, LRPAP1, BMX, CIDEB, MTMR10, SESN2, CYP4F11, FAR1, SAR1B, AKT2, PIGK, TECPR1, MGLL, ABCA3, CPT1C, PEX5L, TGFB1, ACBD7, CYP46A1, MTMR9, GPX8, CSNK2A1, SMARCD3, DHRS7B, PIP5K1C, ACOX3, CSNK1G2, ELOVL3, MAOB, ACAD10, GGT1, UBE2I, HRAS, FABP12, SIN3B, PLA1A, SLCO1B1, TBL1XR1, ALOX15B, TKFC, TXNRD1, CYP1A2, PLPP5, CERS4, SEC24C, PHOSPHO1, FAR2, MMUT, LIPF, MED31, GLUL, NPC2, TNFRSF1A, BCAR1, PLIN5, MRAS, PPP1CA, PPARGC1A, PRKAB2, UGT2B10, MAPK9, ACER2, HSD3B2, GPAT3, CNR1, PIK3R5, GATM, ACO2, UGT1A7, ODC1, FHL2, SBF1, GPAT2, FABP1, GATA3, RRAS, OSBPL1A, SORT1, SLC25A17, FA2H, SOCS7, UGT2B17, MFSD2A, DGKI, MTMR12, G6PC2, HSD17B2, GAB2, ORMDL3, HMGCLL1, ORMDL2, D2HGDH, FAAH2, PGAP4, DAB2IP, ADCY8, CEBPA, GATA2, SOD1, AKT3, PRKAG2, AMBRA1, GPX2, TMT1A, HSD3B7, PLPP1, AKR1D1, CPNE6, SUMF2, LPA, TSPOAP1, PIK3R4, DNAJC19, ACBD4, CYP11B2, EPHX2, RORA, DDHD2, DBI, PEX10, AGPS, ALPI, DEGS1, CEL, BDH2, MBOAT7, ESYT1, PPP1CC, CYP2R1, ABCC3, HSPH1, PITPNM1, ARSG, REEP6, PTPRG, PIK3C2G, SHC1, LGMN, CAV2, SUCLG1, PGAP3, ASAH1, PTGER3, ANXA2, ADRB3, CETP, LHB, PLAAT3, TGFBR2, HSDL2, MTTP, PIGM, LSS, RAB5A, ACSM3, LRP1, ECHDC2, AGPAT3, SHMT2, CD74, LPCAT4, MAPK10, PDGFC, LPIN2, MOGAT1, GPX1, TGFBR1, HDAC3, SLCO1A2, PIK3C2A, ADCY7, DPEP3, OSTC, HAO1, GLB1L, BDH1, HPGDS, PEMT, MLYCD, FITM1, CYP7A1, ALOX5, PLEKHA2, GDPD3, PEX14, GPLD1, PLPPR1, UGT1A5, ADRB2, MMP1, SLC27A6, ANGPTL4, PNPLA6, PLEKHA8, CYP21A2, LIPC, MIX23, FGF2, STARD10, SMPD2, SMPDL3B, ADCY2, HADHA, FABP9, PIP5K1A, ACOT7, EHHADH, ACOT13, PLD3, SLC10A1, BPGM, TNFRSF1B, ALDOA, CHKA, SERINC3, PLCD4, PIP4K2B, FGF1, ACOT4, PEX2, LMF1, ESYT3, ACACA, OSBPL3, PDGFB, ACAT1, AGRP, ETNK1, ELOVL6, CYP4A11, GPX6, PTGES3, ADCY4, SCP2, MTMR14, GNAI1, DGKQ, TECRL, ENPP7, PIK3CD, MED22, KMT5A, INPP5F, ELOVL2, PIK3CG, HACD1, SERPINA6, PYURF, CDS1, ERLIN2, MDH2, HELZ2, OSBPL6, PLA2G12A, NUDT7, P2RY12, DGAT1, PTEN, STX5, CPT1B, MED7, ARF3, APOA4, STARD5, PLPPR2, CERS5, NR1H2, PLD6, ETFDH, PSAT1, PIP4P1, SLC44A5, STARD3, PNLIP, EGR2, PTGS2, TTC7A, NRAS, NR1H3, APOA1, DOLPP1, PIP4K2C, GK, SPTSSA, TWIST1, PCYT1B, BPHL, SDHC, SEC23A, CGA, MIGA1, AADAT, NFYA, CERK, ABHD1, MOGAT3, PEDS1, ACADVL, MCAT, P3R3URF, CYP8B1, GCDH, FADS2, ADIPOR2, MIGA2, CERS1, HTR2C, RUBCN, IPMK, DAO, LEP, MECP2, EPHX1, ABCB11, HSD17B3, VCP, LPIN1, MED19, SH3YL1, CSF1R, MED8, SLC10A2, CTSA, CHD9, PLA2G4A, FABP4, NCOA6, PDHB, GLDC, TDO2, CDC42, AKR1C2, FMO1, UGT1A6, LPL, ALDH3A2, PEX5, ABHD3, GCSH, IDH1, ITPKC, MTF1, SC5D, FABP7, PTK2B, PRKD3, PPARG, HADH, ACACB, GLA, RAB7A, PRKCA, IMPA1, CSNK2A2, PGAM1, SLC2A4, CCL19, MID1IP1, AKR1A1, GCAT, PLA2G4F, SGPL1, ATF2, ABHD16B, YWHAH, UGT2B15, IMPA2, CYP2E1, MED13, NR1H4, PTDSS1, NRF1, ALDH9A1, TRADD, GLB1, CHPT1, EBP, UGT1A1, FDPS, SEC24A, IL4I1, CDIPT, ACAD11, AHR, ADCY5, ABHD2, FDX1, PCBD1, ADSL, MED28, FPR2, CERS3, INPP5D, PSAP, CYP11B1, APOB, PIGO, GGPS1, FAAH, GPX4, CERT1, HACL1, IRS2, PNPLA3, AMT, ABCG1, MED17, SHC4, ALOX5AP, GALR2, ATM, PCTP, VMP1, ESYT2, PIK3R6, EP300, CEBPB, TRAF2, MTOR, TNFRSF21, LGALS13, ACOT6, UGT2B7, MYLIP, CWH43, ABCD4, HMGCS1, PLAAT5, LIPA, SREBF2

Column: pone.0319049.s001.xlsx-Sheet1-Unnamed_1
Genes (2118): GRAMD1B, ABCB7, CNBP, MT1E, GGA2, TFG, PRKDC, ACP2, SLC25A30, HOOK1, TSKU, CYP24A1, LGALS8, ACADL, H2AZ2, MTRR, SNAP23, HSPD1, MRPL35, AHCY, SLC16A12, PAFAH1B1, TST, MAN1A2, IL17RB, VTA1, RAB2A, MT1H, JMJD1C, MTHFR, NDUFAF1, SLC27A2, HADHA, GATM, ATP5PO, PITRM1, NDUFB5, TMED6, GNG12, PRKAR1A, CUL5, HBP1, LGR4, FCAMR, KLHDC2, RARS1, AGXT2, DHFR, GSTA1, RAB5C, NEU1, SNX9, PDE8A, SC5D, PTP4A1, AHCTF1, CDHR5, NUP58, TAX1BP1, TSPAN1, NPC1, YME1L1, YKT6, SLC13A2, CD109, ATP6V0A1, A1CF, VPS26C, COMMD10, DDT, SLC38A6, PAK1, EEF1A1, UFC1, GPX4, RBM18, RPL3, PMPCB, CUL3, GLDC, ARPIN-AP3S2, SETX, TMEM140, SUGT1, MRPL44, SGK3, TMEM150B, UBXN2B, FNDC3A, USP15, CAT, KRR1, GSTM4, COPB2, PSAP, SCO1, CD68, TUBB4B, MRO, DNAJA1, STX8, RAPGEF2, ACY1, USP8, SLC35D1, TIMM23B, PEX19, HEXA, SLC2A2, STARD7, TPRG1L, HSP90AA1, HSPA1A, GPHN, ATP6V0D2, GC, CDH9, DPEP1, UBB, AKR7A3, GNG10, SLC22A12, HBS1L, GBA1, RBMY1J, DENND5B, ANO10, SLC16A1, CTH, CPD, EEF2, EIF1, ABCE1, DENND11, GINM1, HIGD2A, PSMB6, MYOM3, FABP3, NDRG3, GGACT, WASHC5, VIRMA, DERA, CAB39, FNIP1, KIF21A, SLC39A9, KYNU, AFM, ADAR, DEFB1, ETNK2, PRDX1, ADH6, SLC25A10, TAB2, TMEM184C, PRPF40A, ABCF3, PAIP2B, LTA4H, ATP6V1D, CISD1, NT5E, GLMP, DARS2, AZGP1, ATP5F1B, IARS1, CENPN, DHRS4L2, HDHD2, CHMP2A, REEP5, BHLHE40, TM9SF4, ACTR2, MRPS18B, MPV17, TMEM14C, PSMA4, ZNF124, ARL8B, FBXO34, VAMP7, GDA, YIPF6, TMT1B, PIK3CA, IKZF5, F13A1, PUM1, ARLN, POLR2B, YIPF5, PDGFC, NCOA1, SFXN2, PEPD, WASHC4, ARRDC3, ITFG1, BTBD1, SRP9, FUCA1, HDIP1, C4B, GLYR1, FAABTP, EIF1AX, THY1, PLA2R1, STK16, FAM32A, MRPS28, DENND10, TSLIG3A, HERPUD1, CCT5, TRIM48, TNPO3, CCT4, HCCS, SEC24B, SLC3A2, TRPM3, SLC35D2, FKBP2, GPX3, IQGAP2, TNPO1, HSPH1, SLC46A3, PTH1R, ACOX1, SYNJ2BP-COX16, CAMK2G, OR2T10, TTC39B, SUSD2, SLC47A1, GET1, SBNO1, LEAP2, AFMID, FASTKD2, PODXL, CRAT, NRIP1, PAPOLA, SNX4, PECR, OCIAD2, APPBP2, BZW1, ZHX1, SH3YL1, TCP1, WDR82, GGT6, APOE, UGDH, PRXL2A, AFF4, SMIM24, CYP2B6, RHOBTB1, NLGN4Y, TRHDE, FMR1, SLCO4C1, NOAZFP, ARHGAP32, ST7, PIK3R1, RPS27A, UFSP2, PROS1, RPS7, RWDD2B, MYLK4, CREG1, FBXO21, ALCAM, ANK3, POLDIP2, RPS17, ACMSD, RPL30, ALPL, THOC5, COXFA4, PLG, RAB14, PLEKHF2, TFB2M, ZFAND1, HAVCR2, GSTA2, PRKAG1, AQR, ATP5MK, PARK7, OGDH, ENPP1, KDR, MYO6, HOGA1, GGH, PALS1, OGA, RPS28, CCT7, DECR1, CUBN, ATP5MC1, COPS4, FRMD4B, CPT2, DARS1, RLIM, SUB1, GHR, PSMD2, MCCC1, TRPM7, ALG11, MTDH, GPR160, RPS10, AKR1C3, TEX261, THNSL2, SCAMP1, CALB1, GOLGA8B, NDUFA2, ARCN1, DAZAP2, TSPAN7, DDC, DAO, CPNE3, STOML2, KARS1, TAF9B, SERPINB1, SERPINI1, SURF4, ARPC1A, TPCN1, DYNC1LI1, LAMTOR3, VPS26A, HHLA2, DFFA, BSG, XPNPEP3, FAM3C, RHBDD2, DEXI, LYRM2, COX7C, IGFBP4, SPAG9, PC, STT3B, P4HA1, CD2AP, FBXL5, ACP1, BBX, NDUFV2, RNF152, AHCYL1, ANK2, SLC6A19, RDX, PCBD1, DYNC1H1, ANO6, CLTC, ACAD10, CLPTM1, AP1B1, USP17L3, HMGCS1, CTSL, UBE3B, HECTD1, TECR, TM9SF2, PAICS, CLEC18B, RPL14, DCUN1D4, LDHB, TXN, CFLAR, CCNT1, COQ9, COX6C, PHF3, RSPRY1, ASPA, ACO1, PRODH2, MMAA, QNG1, GAL3ST1, ZNF844, SERINC1, DNAJC13, PNP, TSPAN3, NCR3LG1, DSP, GAS2L3, SNX13, SLC17A3, DMGDH, SLIT2, SYNJ2BP, CDK14, ID2, GADD45A, ARFGEF2, ACSS3, RAP2A, ERBB3, LTAP1, SLC41A1, GRN, G6PC1, KIAA1586, ACTR8, SEC63, GOT1, HACD3, MAPK6, MLF2, GAPDH, MRPS15, RNF13, VDAC1, MRPL45, RPL24, PPP1CC, P4HB, WDR75, MRPS27, UBE2G1, GNAQ, SLC34A3, THOC7, CORO1C, TIPARP, DDX6, DNAJB9, PTCH2, BHMT2, CTSH, ENPEP, TGFBR3, PEX13, CNIH1, C1QBP, ECD, LAMC2, LSM3, ALDH1L1, ECHS1, TMCO1, CTSC, AZI2, TCTN3, OMA1, SUPV3L1, PDZK1IP1, NET1, PLOD1, ANKH, SLC37A4, NIPSNAP1, DAD1, PSMB2, DTWD2, NOMO2, COG6, KLHL8, SBF2, SHMT1, MAPK1IP1L, PRDX6, PPP1R16B, ETFDH, MRPL15, SLC25A3, CALM3, TNFRSF21, VTI1B, CMBL, ACOT7, EPRS1, AP1G1, IPO11, SMIM15, SEC23A, PFKFB3, GSTK1, SCD, SLC38A3, BPHL, ACVR1, TENT4B, SFXN1, SUMF2, LIN7C, CHMP5, FOLH1, SNRPD3, TJP1, MRPL51, NQO2, AQP1, CHMP3, RBM47, KIF1B, NPL, RMND5A, ABAT, SLC71A1, MINPP1, FTL, CUL2, VDR, ANKFY1, USP16, COX4I1, HECW1, PLEKHB2, CYP2E1, RFC1, RHCG, MPP1, SELENBP1, UBL3, PUM2, OR2J1, ACAT1, CSNK2B, GBE1, RAB18, TARS1, CRYZ, DNAJC8, NDUFB6, ARSL, ARL6IP5, RABGGTB, CYP4V2, PPP2R2A, FNIP2, USP17L15, KMO, RGN, PCK2, SYPL1, DHRS3, TMLHE, ATP6V0B, SNRPB2, ZNF770, SDHC, EIF2AK1, MCUR1, AK2, AP3D1, BFAR, CPN2, CHORDC1, LARP4B, HADH, HYKK, CLIC4, ARHGAP10, ZNG1E, SMAD5, TMEM14B, GSPT1, PI4K2A, CDH2, PNPLA4, MED13, AGPAT3, SCYL2, MICU2, RIT1, LARP4, MT1M, SMC1A, RENBP, TAF2, MRPL58, ADH5, SLC39A5, ALDH3A2, PNPO, RPN2, TMEM41A, COX6A1, TMEM14A, ERBIN, GPD1L, NDUFA6, SNX2, CALML4, DLST, PCCA, KPNA6, PICALM, RPP14, MRPS30, UBR4, ACOX2, DCPH1, MIOX, FOXRED2, UGT1A1, TESC, PCCB, DCTN5, SLC47A2, POR, SAP18, CHCHD3, PRNP, KLHDC10, DNAJC3, GLG1, PSMG2, ICMT, SMIM14, DIP2C, MYLIP, MAGED2, GNS, UBC, TSNAX, G0S2, VMP1, RNF130, OSBPL8, LRPPRC, BLVRA, HPS3, PCNX1, THRAP3, ASAH1, MSRB2, GNPDA1, NONO, UBR2, COPS6, LMBR1, GLS, LRRC19, UQCRC2, SLC16A9, LAMTOR5, CTBS, SELENOP, ZBTB20, SHMT2, SLC23A1, FCF1, SELENOI, RNASEK, HSPA4, CNTN3, SERPINE2, LRRC58, PPP1R21, TM9SF3, RAB29, NIT2, ARHGAP12, SLC30A1, PEX1, FRK, RPS6KA3, PARM1, ALDH2, TMBIM4, NME5, VNN1, XYLB, APEH, EIF2S1, NPHS2, METTL9, SLC25A44, CDC42BPA, SLC30A9, PAQR5, ITPR2, GM2A, PSMB5, MCCD1, ARV1, YWHAE, BRD10, NCKAP1, NPLOC4, COQ10B, SLC10A2, DR1, CRYAB, ACADM, PROK2, PGM1, SLC30A2, ZMPSTE24, CLCN5, HSPA4L, SMC6, NDRG1, SPTBN1, FAM162A, PARG, NEO1, EPS8, WASL, RHOT1, IFNAR1, SLC25A11, RAB3GAP2, ABCC4, SLC4A1, TXNL1, HAO2, ENPP3, TMEM138, GALK2, DDX18, FTH1, USP9Y, DDX1, PHB2, NF1, MED14, NPC2, ARPC3, PSMD8, PSMA2, SLC22A13, SLC35A5, NBR1, CTSB, MMUT, NUDT12, MT1X, ARL2, HDHD3, ERGIC2, HSD17B12, CDADC1, TMEM254, ST3GAL6, NAPSA, WBP2, HMGCL, TMEM37, NDUFB9, RPS13, ACAT2, KIAA1191, SLC22A6, ENPP2, SLC3A1, LPP, MT1F, NFE2L1, HPD, ERP44, GRHPR, EIF3L, TRAPPC3, OSBP, SLC25A46, CCT6A, HGD, DDX3Y, USP10, CDHR2, KL, EMC4, MTNR1A, ASPHD2, CDC50A, ANPEP, FBXO28, ALDH1B1, AFTPH, RGPD1, RIOK2, ARHGAP42, COPS7A, LYRM1, MAOA, TREH, BBS2, ANXA9, SLC28A1, PVALB, HAX1, MRPL50, ARHGEF12, CFAP68, ACE2, EPB41L3, CYP3A4, WDR72, SLC16A10, PSMB4, CRTAP, CTNNA1, NAPEPLD, PM20D1, SLC25A13, DMXL2, UBE3A, DBT, SEMA3D, UBQLN1, CYP3A7, SHOC2, CYP20A1, APOH, LAMP2, TCAIM, SAT2, GPC6, MTHFD1, TPP1, VPS11, TINAG, RANBP2, HNRNPH2, INSR, NOL7, PCGF5, ANXA13, RPS4X, ZFY, HMOX1, AGMO, DNAJC15, COPB1, ADIPOR1, SLC44A1, H2AZ1, CES2, BTD, FAF2, ISCU, ATP6V1E1, SPPL3, MRPL42, IGF1R, SVIP, F11, FAH, EIF1AY, SLC39A14, LIX1, GPD1, PSMD14, LPCAT3, RNPEP, ELP4, SPPL2A, AMDHD1, DERL2, ARHGEF9, RRAGD, USP33, PDIA6, H2AC20, BROX, ASPDH, PTPRD, SLC17A1, SLC6A13, FERMT1, CLPTM1L, CBR4, MRPL49, HSD17B14, PPP2R2D, ATF6, SOS1, MYORG, MRPS14, CYP4F2, TRIP11, MAN2A1, IDH3B, DPP8, RPL35, TOP1, SUPT6H, ITCH, RAB1A, VAPB, ANGPTL3, BIRC6, HSD17B4, MOB1A, PLS1, HINT3, FREM2, HIBADH, EMC2, CIAO2A, REN, RO60, NAGA, TSPAN18, CYP27A1, CAND1, LNPK, CRHBP, INSIG2, HIPK2, IDH1, MTMR4, ZER1, RTCB, NAA50, ADD3, MRPL18, KAT2B, CMIP, ERO1A, TBC1D5, CLOCK, PHB1, HMGCS2, WDSUB1, PTAR1, APOO, PSMD5, ANKIB1, C1GALT1, MCFD2, GMPS, FBXO7, CHCHD2, EMC3, RBP5, TMEM252, DSEL, GTF3A, BNC2, MAPKAP1, RNF186, VBP1, CLSTN1, COPS2, UTY, MIX23, FHIP1A, USE1, ABHD6, PCDHB2, DDO, MDH1, ATP6V1C1, RWDD4, CLIC5, PPA1, SARAF, TMEM47, ASB15, SLC13A1, BCKDHB, ASH1L, SUGCT, SLC22A8, ATP5PD, RETREG1, IDH3G, OAS1, CCDC25, USP2, MIA2, ERLIN1, HAT1, AIFM1, HIGD1A, PSMC2, PRPF8, THUMPD3, PATJ, ACSS2, HSPA9, FN3K, EFTUD2, ZRANB1, QDPR, RBM27, TMEM230, TOX4, EIF4EBP2, RORA, PABIR1, JTB, SLC4A4, SYAP1, WWTR1, CERS2, AGPS, SLC44A3, EIF4G2, ENPP6, ALDOB, CCDC47, MTM1, NAPG, CNNM1, RPL36AL, LDHD, TMEM174, HSDL2, HSPE1, BCKDHA, SERPINF2, PRPF4, GRB10, BLOC1S1, C17orf75, BUB3, GLUD1, RLIG1, CCNC, RDH10, STRA6, NUP155, COX15, PIK3R4, LMAN2, REXO2, GRAMD1C, TSG101, COX7A2, IREB2, AATF, UGT2B10, MRS2, RPL21, CTNNB1, RNF180, REEP3, UPP2, ASB13, CTNS, CHMP2B, RPL11, DCAF7, DDX21, ALB, IVD, CTXN3, ZNF106, NDUFA9, CLDN8, DHTKD1, ZC3HAV1, SMPDL3A, METAP1, SCN9A, KCNH6, AARS1, ITM2B, NDUFS2, SECISBP2, RTCA, PLPP3, MCCC2, GABARAP, C1orf115, HSPA5, PCYOX1, ZBTB38, ERAL1, GLB1L2, LMBRD1, KDM5D, TMEM63A, SLC17A5, EIF2S3, GALM, MAOB, FANCC, ITPR3, UGT2B7, M6PR, TAPT1, TIMM17A, PPARA, PKP2, SLC13A3, TUBAL3, PAIP2, ANXA7, CMTM4, ACOT13, CACNA2D1, UGT2A3, UGGT1, SMIM30, RIDA, NAT8, SNX30, MAN1A1, AK4, TOMM22, RHBDD1, TMEM256, GATD3, SNX5, SCP2, TGFBR1, DLD, KPNA3, NT5DC1, REEP6, SLC2A12, CHTF8, SLC41A2, MSH3, MCAT, QPRT, COPG1, PGPEP1, KPNB1, PLGLB1, COA3, TMEM192, RDH11, PDK3, RORB, CNOT1, CDC23, AKAP12, FABP1, DDAH1, NBEAL1, GOLGA5, MKKS, SLC26A4, PTGR1, TOMM20, KIF13B, GHITM, UGT3A1, COLEC10, AS3MT, PDK2, CANX, SPG21, VAMP3, PMS2, RPS15A, SPAG5, ATP13A3, PMPCA, HDAC6, SLC34A1, BNIP3, ENOSF1, SDHB, PCTP, PLEKHA5, HNF4A, DNPH1, UBA1, TMEM150A, USH1C, ARSB, CLYBL, EMC7, PNPLA1, FAM91A1, SSR3, CIROZ, NEK7, ATP6V0D1, MGAT4A, AGL, EIF3I, C6orf89, ANKRD17, DNAJC16, BPNT2, PDCD6IP, BNIP3L, PSMD1, PLEKHA3, RPL13A, SLC7A7, RAD23B, SMDT1, SLC5A10, DPYSL2, SLC12A6, GIPC2, TULP3, GUF1, SMS, NUCB1, ADGRF5, SELENOT, HNF4G, LCLAT1, NCEH1, AKAP11, ACSM3, HEPACAM2, PSEN1, SLC5A2, RPL10, LANCL2, RSPO3, HSP90AB1, ECH1, PDE7A, ECHDC3, CPSF2, SERPINA1, CLTRN, DUSP3, GSS, ATP6V1A, CYB5A, ATP2B1, ACO2, EHD3, VIL1, SNX1, MMADHC, BRCC3, MTIF2, WLS, TMEM176A, STXBP3, TMTC3, NAXE, MRPL46, ATP11B, SNX27, SIPA1L1, HRG, SMNDC1, ARHGAP18, TBC1D14, NNT, ARF1, NOX4, AP2B1, NEK6, IDI1, CPEB4, HACL1, BBOX1, SETD3, APOM, AGT, ACLY, SLC43A2, TFDP2, TUBG1, MORF4L2, GOLGA4, USP46, ST6GALNAC2, DHX36, IARS2, SLC22A2, SLC30A4, GTF3C6, SUOX, ISOC1, MTO1, CYP4F11, CUX1, ABCC2, ACSM2B, TBC1D1, DNAJB1, XPNPEP2, PDHB, ALDH5A1, UTP4, CTR9, EIF3A, SEC61A1, TCN2, HPGD, SSR2, FUT6, SLC10A5, GALNT11, TBC1D13, CMC2, TMT1A, CDC123, COX7B, TEX2, NEDD4, GTF3C3, PSMB3, EPHX1, ALAD, FAM149A, IER3IP1, ATP5F1E, GCLC, FTCD, SCPEP1, DYM, XPO6, SNX29, NCOA4, ATG3, CLDN12, GLYAT, UBE2Q1, ATG13, RAD21, XPOT, IBTK, LMTK2, MGST2, PRUNE2, PDXDC1, MAPT, SLC12A3, ACSM5, API5, CIAO1, SESN3, HMGCR, CCDC6, CA2, MRPS21, MPC2, PRMT5, ATP2A2, IPO8, G3BP2, SNRNP200, GFM1, PBLD, TOB1, TM2D2, ENDOD1, FGF1, NUBPL, ALDH7A1, PDZD8, SLC16A5, RPS4Y1, MBTPS2, TFEC, ETFA, TRAK2, ATP6V1B2, GYPA, POLR2K, AP1M1, GOLPH3L, KCNK5, TMEM59, SECISBP2L, IL6ST, TIMMDC1, DYNLT1, ENTPD5, CNOT6, DGKB, DDB1, SUCLG2, ATP5PB, ITGA6, ENPP5, KCMF1, ABCD3, TAF7, FUCA2, ANAPC16, TOMM70, TRMT1L, B4GALT1, SLC30A6, SLCO2B1, NUCB2, TMEM52B, SEMA5A, GNB1, MSMO1, MDH2, RMDN1, TRMT112, GOLGB1, ZDHHC6, EHHADH, NECTIN3, POLD3, UBA52, KLHDC3, IFT46, ARSF, LPIN2, ATP6V0C, TRPS1, ZYG11A, SEPSECS, EPS15, USO1, PRDX3, PSMB1, UFL1, SHLD2, DHDDS, EIF2AK2, COA1, TMBIM1, LRP2, OAT, SPTLC3, LRPAP1, PYROXD1, AP5M1, NDUFS1, SLC5A9, CYP4A11, CERKL, TMEM106B, USP14, IPO13, ACSF2, PCK1, KIFAP3, TGOLN2, SOD1, CYSTM1, RNF114, ZZZ3, GDAP2, KHK, ARID5B, SEH1L, PRLR, SLC22A4, SPCS2, TPMT, TFPI, TMEM167A, CAMK2N1, THUMPD1, UQCRFS1, CHPT1, NDNF, SUMO1, FBLN5, ACTN4, WARS2, GANAB, ST3GAL1, USF3, DDOST, EPB41L5, PCBP2, GLO1, ANXA6, GRSF1, CIDEB, PNPLA3, ZYG11B, NR1I3, CERT1, SLC22A7, SLC22A11, IDNK, MT2A, PIK3CB, PSMA1, SPCS3, GPAT4, CSE1L, NREP, MGST1, PPM1A, CLINT1, HSD17B11, WDR12, SLC23A3, CHP1, GALNT2, PCMTD1, ECI2, ELOVL5, RPL5, EIF3E, ANKRD46, MAT2A, QRSL1, ATP6V1C2, CHUK, GLB1L, SORD, CDC40, RIOK3, PPP2CA, LMAN1, LAMP1, CRBN, SH3D19, EZR, PAM, STAM2, PEX12, CWH43, ACSL1, JKAMP, SNW1, NDUFAB1, RPS27, RMND1, SPATS2L, CA12, RB1CC1, SLC5A12, MARF1, PLAAT3, MTARC2, WDFY3, CTSV, SEC62, ATP5MG, EIF5AL1, MGAM, EML4, EBP, MYO7B, TFRC, MAP3K2, PJA2, TRIP4, TXNRD1, OBP2B, RICTOR, GLRX, DPM1, NDFIP2, TIMM8B, NUP98, ENAM, DND1, SPCS1, SLC36A2, GORASP2, PRKCA, SEC31A, CCDC186, RAB21, TMEM147, LYSMD3, RDH12, MAP3K13, ATL2, APLP2, EIF3M, TMEM139, ACAA2, CDK4, FRMD3, ACOT2, MRPS35, UXT, CEP20, ARHGAP35, VPS13A, SLC40A1, RAP1B, STRAP, IDH2, NMRK1, TSR2, ELMOD2, NFIA, IGFBP5, SLC16A4, STRADB, PPID, CRYL1, AMACR, MRPL47, PTCD3, ABI1, ODC1, EIF2A, SDHA, FAM151A, SLC22A5, TXN2, PHKB, OTUD1, SAR1B, ARB2A, DIO1, CHDH, PHAF1, PSMC6, NMD3, RPN1, METTL14, HELZ, EIF3K, SUCLA2, CGNL1, SPART, COMMD9, ALDH9A1, RBBP9, HABP2, DPYS, VWA8, BDH2, ESD, SLC35A3, PDZK1, LSG1, PNPT1, STAU1, FBP1, NFIB, IMMT, VPS35, SRP54, NSL1, OSBPL9, BLTP2, RSL1D1, ILF2, ZNF814, GLCE, WDR11, DIPK1A, MFSD1, USP32, SMAD4, GOLM2, MTHFS, TMBIM6, UBR3, OSTF1, OS9, GPT2, GOT2, RPF1, GSR, ACP5, MPC1, CLIC6, OR4F29, CNDP2, TXNDC11, ST13, MOCS2, C5, TMEM248, GK, LEPROTL1, PGD, FAHD1, AOC1, FBH1, PSPH, PITPNC1, SNX14, FLT1, RTKN, PLGLB2, COPZ1, HSPA13, MICU1, XPO7, CRLS1, PFKFB2, MRPL37, MAPK8, PLIN2, STX7, RGL1, USP9X, MTX2, IYD, C1D, B4GALT4, TMEM126A, BBS10, SGCB, H4C3, FER1L6, MRPL53, CHURC1, SMIM20, RPRD2, UGT2B11, CISD2, IMPA2, ZNF277, EIF5, IPO7, PSMD7, SLU7, KDELR2, UGP2, SLC7A9, MGST3, ACSM2A, TIMM50, TMED4, GLYATL1, ECPAS, RAD50, OAZ1, SNX3, SEC24A, TMED5, EPHX2, RPL15, SLC25A6, ATE1, LRRC40, FLRT3, GCH1, CTSA, DNAJA2, SULT1C2, TACO1, SMIM19, NPR3, DDX3X, AHCYL2, VEPH1, SPARC, TMX1, MPDU1, DCAF11, TMEM106A, DHRS7, EIF3H, ARL1, UQCRC1, PPCS, KDSR, LACTB2, UPB1, MME, DMXL1, UBE4A, LSM12, SDHD, UBE2L3, PTEN, PTPRJ, ECHDC1, CES3, ZBTB44, HIBCH, RAB8A, GDI2, NAAA, FMO1, PGK1, ALDH4A1, CYP4F3, PLBD1, ELP3, PGRMC1, CALM1, SSR1, ALDH6A1, TDP2, MYO5B, MTREX, NUDT5, UQCR10, CD164, TTC38, TM7SF3, DPP4, PLPPR1, TMEM106C, IFIH1, CRYAA, FGGY, UQCRQ, AIG1, DYNC1I2, KCNJ15, VCP, NEDD4L, FH, TIMM21, ATXN2, MED21, ASS1, TRUB2, PRPS1, TBC1D19, ARMC1, LYPLAL1, OPA1, SLC25A39, FMO5, SLAIN2, CSDE1, PPP4R3B, DHX29, SEL1L, AGMAT, IDE, PTDSS1, SUCNR1, PI4KA, AP3M1, RRAGC, ANKS4B, CCNG1, NHEJ1, USP38, GALC, FBXO3, RAB7A, LDAH, VPS35L, ABHD10, RBKS, HIPK3, AOX1, APOOL, FAM177A1, PLA2G12B, ZNF24, VPS4B, MAP7, PIGK, ARHGEF28, CAPZA2, C5orf24, CLPX, DNAJC19, PHGDH, COX8A, ACY3, COMMD8, PAH, GPR155, C1QTNF3, CYP3A5, DPH3, P2RX4, SLC39A11, SFT2D2, TOR1AIP1, NDUFC2, CCT2, PSAT1, INVS, FXR1, TUBGCP2, TSPAN33, SLC35B1, PSENEN, YTHDF3, FOLR1, MLEC, GFM2, ATG4C, FMO4, MOB1B, PDLIM5, ZDHHC9, NCSTN, IDH3A, P4HA2, KLHL24, DAB2, SLC35A4, STAG2, GPHRA, BLOC1S6, GDE1, GPR137B, SRPRB, SLC33A1, LGMN, ODR4, TKFC, RETSAT, ESRRG, MPDZ, TRAPPC8, ALDH8A1, SEPHS2, CPPED1, IGSF11, ERGIC3, SLC31A1, GOLIM4, MSRA, MAPK1, HLTF, PSMD11, ADI1, RALB, RNF128, RACK1, FHIT, TOR1AIP2, KIT, PSMB7, TRIM14, SLC6A6, PNPLA8, OGDHL, SPOCK1, PHYH, STRIP2, PSMG1, BORCS7, MAT2B, RCBTB1, BHMT, ABHD14A, SMU1, RPL6, EIF4B, LRRC8D, PLXDC2, TMED2, AMZ2, DLG1, CNOT7, CALR, SKIC3, PRCP, DCTN4, CCDC92, BKGD, ABCB1, PRKAA2, GBA3, MIA3, CXCL14, THNSL1, YWHAB, DRAM1, CCT3, EIF1B, YES1, RAF1, GOLGA7, SERPINA6, CLDN10, SACM1L, MCTP1, LY6E, FERMT2, MTTP, SLC2A5, PGRMC2, DDI2, PROC, XPR1, HADHB, GCLM, SAMM50, TTR, CMPK1, COX5A, ARHGAP24, SH3KBP1, RNF14, AMOT, NHERF1, SERPINA5, TBC1D23, SRP72, OXA1L, KLK1, PSMA6, BPY2B, AFG3L2, SCARB2, PCMT1, ACADSB, TNPO2, TBC1D15, TMEM176B, PDSS2, DCAKD, PAPPA2, ZKSCAN1, ADCY9, SLC25A20, LRRC28, CYP17A1, NHLRC3, NSA2, EMCN, CERS6, ATP5F1C, IFIT1, RAB3GAP1, MORN2, ATP6AP2, PBX1, RNF5, PROZ, HSPB1, SSX2IP, MANEA, ATP5MJ, CYB5R1, HSPA1B, MTCH2, B4GALT5, RAB10, PKLR, MT1G, LANCL1, WSB2, LGALS2, DCXR, MTFR1, PTPRO, STT3A, DCN, DBI, CACHD1, PITPNB, HSPA8, SLC7A8, GCSH, AKR1A1, CHL1, POC1B, UPK1B, SQOR, EIF4G1, PDZD2, OLR1, ZCRB1, SLC1A1, MBNL1, ATRAID, DYNLT3, CARNMT1, SUCLG1, TERF1, STOM, NDUFA5, MUC13, TIMM23, HUWE1, AADAT, ZFAND6, TRIP12, SNAP29, SLC30A8, KIAA0319L, SLC25A36, PHAX, EBNA1BP2, ATP5F1A, SLC4A1AP, PSMA5, SAR1A, NDUFV1, LZIC, PIPOX, ZFAT, IPO5, ACBD5, MAF, PFN2, DNAJB4, COG2, PRRC1, SMPD1, PEBP1, TNS3, SGMS2, NACA, COPA, ATP11C, ZNF91, UHMK1, ASB8, NCOA7, CLRN3
